Gene lists read by software from the paper's tables and supplementary files (Rummagene). Names were converted to human gene symbols, whatever the organism studied; row order is not kept.

Genes (6): ERBB2, ERBB4, ITK, JAK3, TEC, TXK
Column: ijms-21-08006.nxml--Kinase
Caption: selectivity profiles for these compounds were explored over some TEC and SRC family kinases (**Table 3**)  Kinase selectivity profiles of 17d, 18d, and 18g17dBMX/ETKEGFRKERBB2ERBB4ITKJAK3TECTXK

Paper: PMC7663149
